Paper: PMC5324230 (part 2 of 2)
Source: Rummagene, which extracts columns of genes from supplementary tables. Genes are given as human symbols even where the study used another organism, and not in the table's order.

Column: 12920_2017_Article_248.nxml--Targeted_gene_symbol
Caption: scores. After linear regression analysis, we found over 1,600 differentially methylated regions with a >**5**  Epigenomic regions associated with quality of lifeGRAMD1AATP6V0E2LOC401431IL6RLOC144571
Genes (7): FAM24A, GSTM5, PNPLA4, GSTM1, PDE1C, MYO3B, DDO

Column: 12920_2017_248_MOESM10_ESM.xlsx-Significant_Regional_Methylatio-Gene
Genes (1234): NCOA4, CDH5, RPS6KA1, PRKN, ARTN, ZNF219, STK38L, FUT4, SMAD2, RAPGEF3, MACROH2A1, NOTCH1, TOP1MT, PAG1, SMYD3, JAML, FILIP1L, FBRSL1, SLC38A10, PWWP2B, BMPR1A, HNRNPUL1, ALPK3, SNX22, MATR3, UBXN11, IKZF1, PRKG2, KAT6B, WDR20, HDLBP, CLSTN1, IGFBP4, GCNT2, ARHGEF10, TXNDC11, AUTS2, DSE, CNN3, SQSTM1, DOCK2, NCK2, LIME1, TESC, TAGLN3, STAT5A, CYREN, ATP11A, UBA1, CD9, KIAA0513, TMEM109, GMDS, GSE1, MAB21L3, FMNL2, NOD1, DENND3, ZNF835, RBM47, PLEC, FCHSD2, WDR90, THRA, RAB11FIP4, PROSER3, CHIC2, KCNJ5, PPCDC, HDAC4, CRACR2B, RBFOX2, NCLN, VTI1A, SLITRK3, RING1, CD59, AOAH, MCM2, PPFIBP2, NBEAL2, TMEM63A, UNC13D, GTF2IRD1, PDZK1IP1, AHDC1, CTBP2, CTNND1, USP32, RYBP, PHF21A, HLA-E, TAOK3, PRDM11, TXK, BLVRA, CASZ1, BABAM2, BGLAP, SIK3, WWP2, GSN, ERI3, CD300LG, KLC1, UBAC2, ALDH3B1, EHD1, MEGF8, PDE6A, HOXB4, PRKAR1B, COL13A1, GFI1, RAB11FIP3, UBE2O, DENND2B, POR, TAGAP, EHD4, STARD13, PHACTR2, SKIDA1, TMED7-TICAM2, RNF144A, SIT1, ZBTB47, TTLL8, FRYL, PRDM15, AFG2A, CCM2, ELMO1, CTSG, FAM13A, DHDDS, SIRT7, TMEM91, RBM19, RCAN3, MXD3, GSTP1, RAB38, PVRIG, OSBPL10, ZIC4, DGKA, PLAGL1, GRAMD1A, SEMA4B, JAK1, QTGAL, CRLF3, TNFAIP8, MEPCE, SERPINB6, MIA2, TNS3, HSD17B8, DRC8, RWDD2A, GFOD1, PELI2, ERLIN1, CHST11, WFDC5, SPI1, PARP10, KCTD5, BTRC, MARVELD2, PC, LIMCH1, TNRC6B, TP53BP2, ALDOA, OAT, TMEM220, LTBP1, SERTAD2, CD96, ZFP36L1, TBC1D14, RHOBTB1, VSTM2A, OXR1, IRF7, EIF4A2, SEC24C, APBB2, PRDM13, CD6, BRDT, STX1B, TTC39C, S100A2, ITPR1, CACNA2D4, CREG1, SMCO4, MYB, ABI3, LENEP, IL10, RAB26, ITGA6, DENND2D, DUSP6, DPPA4, RALGDS, ZNF22, TKTL1, CHMP4B, PHLDB2, ST3GAL1, AHCYL1, NLK, TRPS1, GAL3ST3, ZFPM2, KLF6, CXXC5, BCL2L15, CDKAL1, KCTD2, ST3GAL4, DCAF5, TAMALIN, AIM2, LZTS2, CMIP, SSBP2, NREP, PML, LTB, ADORA3, CHD3, POLR2L, UNKL, XXYLT1, CYB5R3, HOXA1, PLCL2, WDR1, TMEM79, MGRN1, TENM4, CHST15, ASAP1, LDB1, SPTBN1, DOK2, RGL1, TIGIT, KLF13, VSIR, KLF5, RAB1B, PALM, F2R, PNPLA2, TCEANC2, ZSCAN1, DZIP1L, LMTK1, TIE1, TRIP6, PGLYRP2, GNMT, DGKD, ZC3H12D, LMO2, STAT5B, NSMF, MED24, MBNL1, TRAM2, PRTN3, MAML3, WDR25, RXFP4, MROH6, HECA, VMP1, TBC1D1, COL23A1, CLIC1, CNR2, IFNGR2, MRPL16, TNKS, HHEX, TAP1, NTAN1, RPS6KA2, PIGY, ZNF496, ARHGAP18, JARID2, LRPAP1, ZG16B, NYNRIN, GXYLT1, RGL2, IL6R, TRIO, TRIM15, FAM169A, PIWIL2, VDR, P2RX1, EMC8, KCNMA1, SWAP70, NR2F6, NDUFS2, MGAT5, FOXG1, SNCA, PIP4P2, GSTA4, MPIG6B, VGLL4, ME3, CLU, LARP4B, NEK6, PDE2A, DST, DNAJC17, IMPDH1, ACBD4, FOXJ1, RTEL1, ASXL1, ADGRL4, EXOC4, AGTRAP, ZMYND8, NCEH1, RFX1, MSI2, FOXK1, DIABLO, STK35, RGS12, BCAS3, AMT, SLC35C1, MAN2B1, ZNF438, FXYD2, ACKR3, BRD2, SYNGAP1, FOXK2, MAP4K2, ANK1, FTO, GALNT6, SLC16A3, KIF21B, CD81, TFDP1, ALKAL2, NOS3, CAVIN1, YIF1B, KLHL25, GPT2, DTNA, PPP1CC, PLEKHG5, ILDR2, WDR46, FLT3, SLC17A9, RPS6KA4, RAB34, MAP2K2, MPO, MYLK2, HOXB2, GP9, KCNG3, RAPGEF4, BCL2, KCNJ15, ZNF652, FYN, BRI3, RUNX2, FLI1, GTF3C1, ZSCAN12, OSBPL5, GPRIN3, DNAH3, IGF1R, CXCR6, ZMYND15, HEG1, LPP, C11orf21, GFM1, RNASEH2B, TIMP2, FSD1, ANKRD22, NACC2, DPYSL2, NINJ2, CBX5, BMF, COL9A3, TRIM2, LAX1, VPS53, GASK1A, FGGY, RECQL5, CCR7, ITGB2, YWHAG, PROM1, INPP4A, FXYD1, ADGRV1, CBX2, DHX16, RASGRP4, CCND2, CPT1B, PTCH2, CPED1, CDK2AP1, IFI44L, CRIM1, GNA12, HTR3A, LRRC43, PUM1, BRD4, LOX, KIF26B, ANKRD13D, DACT1, LHFPL2, LRP5, H2BC5, PAK1, LRRC2, SLC12A9, LMNTD1, ISL2, KLC2, CHL1, PAX7, MEF2D, CCDC88B, PIK3R5, KIF13A, TAL1, TMEM51, ALDH4A1, BANP, RIN2, FNBP1, RPTOR, RIN3, LRRC8C, ZBTB7B, ID3, LMO4, CLDN15, DNMT3A, EFNA5, TBC1D23, THADA, CCDC62, RBM38, HCAR1, ACOT7, ICAM2, SPRED2, CAMK2G, LYRM4, EVA1B, AMBRA1, RUFY4, PIK3R2, CBFA2T3, ACOT11, FCHO1, TUBA4A, HRH1, LAMA3, CORO2B, KCNE3, BAIAP2L1, EGR3, HLA-F, MAP3K11, SPON1, UBASH3A, CUTA, WIPI1, DOCK3, GP5, VPS37C, PPM1F, TICAM2, RPH3AL, KDM6B, NOTCH4, DAXX, RASSF5, SRGAP1, BAIAP2, TMEM201, CLCN7, SLC36A3, PRR29, LTBP3, ABCC11, CTSZ, ZBTB18, NDRG1, CHD7, SNX27, RABGAP1, PPARGC1B, LGALS3, CD3G, FLAD1, CARS2, CTNNA3, NUMA1, GPD2, PRDM8, ZNFX1, HNRNPF, TSPAN4, ITGAL, P4HB, ATP10A, MAG, ACACA, C22orf39, SLC25A29, LTBR, COL25A1, STK32C, TRIM13, RTN1, GAK, FCGRT, TSPAN32, WDR33, FXYD6, ACVR1, CCR6, SCRIB, MSRA, PMEPA1, AVIL, ARRB1, TECR, TNRC6C, PCK2, TTN, SBNO2, ITPKB, SRRM2, GPR176, MEOX1, CD63, LPO, CD248, POU2AF3, SLC34A1, MCPH1, KCNT1, DAGLB, TRIM46, SLC20A2, CRISPLD2, ST6GAL1, DCUN1D2, EHMT2, YPEL5, RPS11, AHNAK, ARK2C, ACAP1, VAX2, UVRAG, ARHGAP25, GABBR1, SFSWAP, PLCG1, GNAO1, SPIDR, CORO1B, FOXD2, BARD1, SETD1B, PLEKHO2, NRDE2, RAP1GAP2, FBXO17, HPGDS, FBXL13, CERS2, PCDH20, SHC1, SORL1, HSF2BP, MBP, KCNA3, WAC, FADS2, IFFO1, B4GALT6, LNX1, TBC1D16, MAP4K4, RORA, MYL9, CUX1, CDYL, TSHR, NFIC, DNMT3B, CACNA1C, ADARB2, SMAD3, VAC14, PCNT, PRKCQ, RARA, NDE1, ADORA2B, CCND3, CPNE5, GALNT12, SLC5A10, CD7, PRDM1, NFIA, TLE3, TNF, BTBD3, SPOCK2, RB1, COTL1, ARSB, WBP1L, C15orf62, CEBPE, HYAL2, LSP1, TCF7, ADGRE3, RASA3, SFXN5, GALNS, TUT4, PTPRJ, TRAF5, ITPR2, AMPD3, KCNA6, ESR1, BRF1, VARS1, MEX3C, HMGA2, WDR45B, PLEKHG6, C10orf105, NDRG2, FPR2, IRF5, CUX2, TSPYL4, TEX28, PCCA, CD302, GPR146, TACSTD2, DCPS, SSH1, SERINC5, TNFSF12, SGK1, ASIC2, SLC44A4, ARHGEF3, PRF1, SSBP3, MYO7A, ZC3H12A, GPSM3, RFTN1, AMPD2, CDK6, KSR1, KIAA1614, ILRUN, ALS2CL, FAM53C, TRAF6, MDGA1, LRRC4, NTN1, BCOR, SERPINB9, PIMREG, UBTD1, ITPK1, MYO1D, LDLRAD4, SUN1, EIF4G1, CXCR5, GRIN1, LGR4, BDH1, BAZ2B, TRIM6-TRIM34, NFAM1, NSMCE2, S100P, IFT38, GYPC, CASR, GALNT2, GRK2, TNK2, TRPM2, TRIB2, MEIS1, ARRB2, AGFG2, CEACAM8, SPARC, TOLLIP, RERE, AZU1, LASP1, UCK2, SENP8, D2HGDH, RILPL1, FAM167B, HPS4, SYNGR1, FGD4, SORT1, CDCP1, CLDN11, ETFB, NR4A2, ELANE, RNASE2, STX18, STAB1, RAI1, LY6G5C, SLC25A43, DKK4, ITGAE, WRNIP1, DPP6, TGFBR2, LDAF1, SRSF3, IKZF3, LINGO3, ARHGAP27, RREB1, TRIM34, COMMD3, VWC2, PPM1G, MPG, ITGB1, PTEN, NR1I2, TM4SF4, GNLY, MTHFD1L, S1PR1, HLA-DMA, SAMD13, WWC1, KRTAP12-3, CALR, FOXO1, SPATS2L, XRCC3, GSDMD, ASPH, KCNQ1, ADCY9, DCLK3, KLF7, NRF1, LGALS12, RNASET2, NXPH1, ELMO3, TESPA1, RTKN, FKBP5, TRIM26, PKD1L1, ZNF710, SMARCA4, SSTR4, ZNF385A, CHD9, CKMT2, ZNF831, GARIN3, LRRC41, KCTD10, TPRA1, ZNF135, PTPRE, PFDN6, MVB12B, C19orf33, SLC45A4, UBASH3B, LHPP, FNDC3B, SHANK2, NADK, RXRA, CD22, LAIR1, ETV6, FLYWCH1, MCC, ZSCAN18, KCNIP1, CD3D, TMEM183A, NLRP3, METTL22, DSTYK, HOXB5, FYCO1, CCDC57, PRKCZ, DHRS9, CD160, ADAMTS17, INSYN2B, ROR1, EIF4G3, SDK2, IQGAP3, EXOC1, IGSF9, CTSK, PFKFB3, PAFAH1B1, FAXDC2, PRR3, PCGF3, B3GNT7, BCL9L, WDR37, ZPBP2, TSPOAP1, KDM4B, CAPN3, RHOH, NICN1, ITGB7, KAZALD1, YIF1A, ZFYVE28, MAPK8IP3, RSPH6A, ALOX12, RAB37, ARHGAP15, SNRPF, ADGRG1, B3GNT2, CIAO3, SCARF1, SRCAP, HLA-DMB, UBR5, VARS2, PON1, NOB1, MYO18A, KCNE1, TP53RK, AGPAT4, MEX3A, F2RL1, GNGT2, CCNY, RPP21, CERK, NXF1, ADCY4, TRIOBP, C10orf95, SLC9D1, CSGALNACT1, MAP3K20, CPT1A, ARMC9, PXDN, FAM234A, SCIMP, MYO1C, PIP5K1C, MAFG, CPNE2, MAP6D1, SH2D3C, PPT2, ZBTB4, SLC49A4, PRKAG2, FOSB, ENTPD1, FRMD6, RUNX3, ZMIZ1, TMEM147, UBALD2, COBL, PDE7A, SMTNL2, MXI1, KLHL3, TPH2, LCN6, ACVR1B, IGF2BP3, NKAIN2, MMP19, EAF2, PNKD, MFAP4, PTPRCAP, LYN, SNX8, RGS10, TRIM39, ZNF783, GNG12, FAM193B, PPP1R18, DOK3, ERGIC1, ARID1B, PITPNM2, JDP2, BCL2L1, ITGA5, RPL13A, DMTN, AARSD1, CAST, WIPI2, RCC2, PTPA, KDM4A, SYDE1, MCF2L, ABCC1, LRIG1, SFRP2, ARHGAP26, C4BPA, COX10, TMIGD2, PHACTR1, PIK3R1, PTPN6, SDCCAG8, CREBBP, TNFSF13, EPHB3, SLC2A5, RIPOR1, TCF3, ZCCHC24, PDCD1, SH3BP5L, IL1R2, FKBP7, FBXL18, RCOR1, DAZAP1, SRGN, TMEM120B, C5AR2, FRAS1, WDR82, ARHGAP22, HTRA4, KDM2B, FGR, ZDHHC14, GPC6, SRGAP3, SYMPK, OSBPL6, SLC25A15, NRP2, SLC43A2, STAT3, CDK14, POU2F2, MKNK2, MGST1, DTHD1, XYLT1, MNT, GPSM1, ATP6V0E2, ALPI, TRAPPC9, TTYH3, TPD52L2, PBX2, BAHCC1, ZBTB32, PSMB8, FAM124B, MMP14, FAM216B, EFNB2, S100A6, RNF130, MLST8, DIDO1, PHACTR4, ATP6V0C, VWA7, ABR, VPS37B, EVPL, IRF1, DOK1, PRR5L, CSNK1E, FER1L5, PHLPP1, SH3PXD2A, QTMAN, KIAA1549L, PILRA, E2F4, EEPD1, EIF4E3, RIN1, CDC42BPB, NPLOC4, B3GNT5, SCNN1A, ANKS1A, PILRB, H4C13, ZNF827, MAD1L1, HORMAD2, IL32, TRIM71, OSR2, ANP32A, CLN5, CYRIA, SPIRE1, TBXA2R, CAB39L, CRAT, HFE, ST6GALNAC2, CAMKMT, BCKDK, TMEM253, MSRB3, SLC23A2, TBCD, FCER1G, RPN1, MAN1C1, PLEKHA3, ADPRH, RAPSN, NR1H3, DNAJC6, MNAT1, CDKN1A, RTP5, LST1, UPB1, PARVG, WDFY1, CHN2, SYNPO, MYLK, RADIL, SCARB2, PACS2, GALNT5, SIPA1, LCK, TBC1D8, HMGN2, USP7, MCF2L2, FGF11, PRR5, INPP5D, GIMAP7, PER1, PPM1L, ZBTB20, C1orf53, SLFN12L, TCF7L1, HTRA1, SLFN13, NCOR2, IQGAP2, RNH1, SLC12A7, SIGLEC15, ATXN7L1, OXNAD1, PGM3, IFI30, GMPR, FOXI2, CTBP1, TRIM27, WDR27, GRB7, TNFRSF25, GALK2, ATXN7, INAVA, IL12RB2, GOLGA3, PRKCH, RBM33, SYNE2, PLXNB1, SLC6A18, SLC67A2, ABLIM1, ATXN2, REEP4, NCKAP5L, ST8SIA6, ANKRD33B, CTTN, FCMR, ZIC1, APOL3, PCSK5, TRA2B, MAS1L, IQCE, DLEU7, CERS6, CXCR4, LAPTM5, HOXA9, RNF135, DOCK7, ADCY7, BNIP3, GBP2, CLCF1, CPNE6, MYO1G, SYNPO2, PRRT1, AIF1, SELENOP, CRIPTO, TGFBR3, CMSS1, EIPR1, THEMIS, IRAG1, TANGO2, TCEA3, USP36, LOXL1, GLRX2, C6orf132, GAPDHS, ERCC3, PALM2AKAP2, LCP1, ANK2, PLEKHA6, PLAUR, KRT18, DGKZ, GRHL2, ENOX1, SSH3, MLLT1, RHOBTB3, HSPA4L, AFF1, RAB32, STX1A, ACAD8, NHERF2, NFATC2, ERI1, HOXB3, TERT, FES, TRAF3IP2, AIP
